Source: Rummagene, which extracts columns of genes from supplementary tables. Genes are given as human symbols even where the study used another organism, and not in the table's order.

Genes (9): IL6, DDIT3, NOS2, MT-CO2, CXCL10, ATF4, CXCL1, GAPDH, GDNF
Column: v1.xml-Table_1-Gene

Paper: PMC9992278
